Source: Rummagene, which extracts columns of genes from supplementary tables. Genes are given as human symbols even where the study used another organism, and not in the table's order.

Genes (2113): ATP5F1B, PRDM1, TAGAP, MAF1, MPC2, IER3, HSD17B11, RPL39, RPL14, DNAJB9, DUSP10, TRMO, NMT1, NACA, LAMTOR4, MRPS7, CALM2, TRIM56, YWHAQ, PPP1R18, GOLGA4, PSENEN, CXCL2, PDCD10, CHMP4A, CIRBP, LARP7, ORMDL1, MPG, COX19, MIB2, CAPN2, NSMCE1, EIF3H, BLOC1S4, TMCO1, SLBP, EGLN2, SF3B1, EPSTI1, MAFF, CHMP2A, VPS36, CELF2, PDE4D, PREX1, AZIN1, TPST2, PDCD6, CNOT6L, RPS25, SIRT2, IL1RN, PPP4R2, HSH2D, CPNE1, RALGAPA1, RNASET2, JAGN1, OFD1, NIPBL, ARID4B, TLE3, UBE2A, PRR5L, ARPC1B, PRKACB, UQCR10, S100A9, EVI2A, ADSS2, NDUFS8, GPBP1, TBC1D10C, GNG2, SP110, NT5C, MYH9, TRAM1, ATP5MG, EHD4, MDM4, RNF138, CHCHD5, PFKFB3, SNRPC, HSP90B1, COX17, CCDC69, RPL5, RIGI, RPS10, CYC1, GZMA, LEPROTL1, SEC61G, TM9SF3, IRF7, IDS, TUT7, RAB8A, RPS19BP1, SMDT1, MTDH, APBB1IP, ZNF428, POLR2J3, PPP1CB, MRPS15, TECR, ARL2BP, RPL19, TUBA1A, TPM4, PMF1, GABARAP, DYNLT1, MDH1, NDUFA3, KLRF1, ZNF800, PYCARD, SMAP1, TIGIT, XRCC6, DNAJB11, RNF166, TNFAIP3, ZBTB38, MCL1, EIF2S2, ALDOA, RNF7, KAT6A, ABI3, XRN1, POLR2K, DNAJC3, SMIM11, MTHFD2, AIMP1, ARL6IP5, BIRC3, MT1X, PGK1, EIF4B, PTPN22, SYNE2, C19orf25, RPS3, RPL35, COPB1, RAB10, TMEM219, OAT, MZT2A, ZNF106, NDUFB3, VAV3, IGBP1, PCM1, ATP5F1E, PEBP1, LGALS3, DPM3, OAS3, SUDS3, TTC14, PIN4, EIF3M, RPL36A, PHPT1, ZBTB1, IL7R, TMSB10, UBE2Q2, SLCO3A1, FKBP11, CASP1, POLR2E, RPS15A, OSTF1, APPL1, H4C3, PWP1, NFATC2, RTF2, ZNF706, MEA1, DGCR6L, ESD, NDUFAF8, FDX1, BIN1, SEPTIN6, RPS9, HNRNPF, IRF2, COQ10B, PCNP, IL4R, CTSD, EXOSC1, SEPTIN1, NDUFB4, ERH, SKP1, PGAM1, TNRC6B, GPBP1L1, PPIG, IFI27L2, RNF19A, NDUFA11, SDHAF2, CDK2AP2, TUBA4A, EMP3, PSMA1, DDX46, ATP2B4, TAPBP, PSME4, STOML2, CHST12, GZMH, SOCS3, ZBTB7A, EMD, MRPS18B, XRCC5, HINT1, REEP5, MRPS18C, COX6A1, SETD5, ITM2A, ATRAID, PRKX, ATP6V1G1, SCNM1, SELENOH, WAS, PLAC8, POLR2L, BRWD1, LDHA, SUB1, MRPL36, TTC39C, SELL, SP100, GSDMD, NRBF2, PSMB2, ATP2B1, COPS6, UBE2D2, BTG3, XAF1, KIF20B, SEPTIN9, SET, ARHGDIB, SNRPD3, DECR1, DIAPH1, RSBN1L, DBF4, SDCBP, CDC42EP3, CARD19, RASGRP1, SUMO1, NXF1, JUND, SEMA4D, FAM32A, RBMS1, PTPN1, TOMM20, NFKBIB, CEBPZOS, CYB5B, PDE7A, SNRK, RILPL2, ZFP36L2, STRAP, PDE4B, IFI6, RAB11B, CTDNEP1, COPE, AKAP13, RFC1, SMIM12, ERICH1, ATP5F1C, SH2D1A, CREM, MRPS12, ARL2, KXD1, STAT4, JAK3, TPM3, DRAP1, RPS16, KRCC1, BRK1, SMAD7, ITGB1, SLC71A1, YBX3, CLIP1, LASP1, MX2, VPS29, MRPL10, PIK3IP1, PRDX2, MRPL43, RNF213, LPIN2, POLD4, LCP1, RPL7A, NDUFB11, GIMAP1, SMARCC2, ORAI2, PCGF5, S100A11, PHB1, CLTA, HTATIP2, DNPEP, MAP2K2, SIRAL2, PRKCB, ZNF224, DDIT4, DNAJB6, CHRAC1, CD99, PLP2, HMGB1, HNRNPM, EZR, FIS1, HSPH1, TNIP1, ETFB, LYAR, CXCL8, DR1, TSSC4, COX6B1, IFT25, STK17B, DYNLT3, BPTF, PCSK7, EIF2A, DDX6, CHMP5, PNKD, DUSP2, GYPC, RBM38, HIKESHI, TFDP2, CCNH, CYCS, APOL2, FOS, ARF6, N4BP1, LYST, C14orf119, BLOC1S1, VBP1, HAGH, IVNS1ABP, UTRN, APOBEC3C, SUMF2, RNF187, ANAPC11, VAMP8, RO60, EIF3G, RPS2, PSME2, EIF3K, ARHGAP9, SSR1, TCF25, GDI2, FAM50A, CBX3, MAT2B, MAP7D1, GNLY, MKRN1, ARPC4, EIF5, OARD1, RPL29, MRPS14, PSMB9, CNOT4, FLNA, MSN, MT-ND3, CMC2, MECP2, CDC25B, C1orf122, ASH1L, CRIPT, C1orf52, PIM2, CD53, NICOL1, EIF4EBP1, H3-3B, ITGB2, EEIG1, S100A10, LSM3, RBPJ, CORO1A, SYNE1, MT1F, DUSP4, PRRC2C, EXOG, ARPC5, CYFIP2, LSM5, TRAPPC2L, CSRNP1, ZNF331, TXNIP, GRK6, PSMB6, CSNK1A1, GNAS, SLC38A2, ISG20, CAP1, IKZF1, IFIT5, VPS37B, MKNK2, COMMD6, CCL4, SCAND1, NDUFV2, AKAP9, UBE2B, MYL12B, SRP14, DPP7, ARHGAP45, RNF125, POLR1H, CTSS, PIM3, IRF1, IRAG2, CAST, NENF, PSMB8, JAK1, KGD4, PPP2R5C, EML4, SAMD9, KTN1, RASA3, ABLIM1, RGCC, EMC6, ZNF276, NHERF1, YTHDC1, ALKBH7, FCGR3A, ARID4A, VSIR, CHD2, LBR, ANKZF1, UBC, ANKRD36C, PCMTD1, CMPK1, ARPP19, CD58, RABGAP1L, CFAP97, PTPRE, SEC62, RNPEPL1, GBP5, B3GNT2, NIBAN1, RAB8B, ERO1B, YPEL5, IFI35, MRPS6, U2SURP, RALBP1, ZMAT2, RPL23, KDM2A, DNAJC7, IL1B, REST, RAC1, YWHAH, GZMK, RPL7L1, SURF1, LSP1, GADD45GIP1, RGS2, PNN, SPG21, HSP90AB1, PSMG2, PPP1R11, LSM2, BROX, RBM17, PCBP1, CDC42SE2, HSPA9, DDT, HLA-DRB1, CIAO2A, ERAP2, LCK, PLEKHJ1, COMMD3, AKIRIN1, CCR7, IAH1, ARL4C, RNF5, YWHAZ, CD3G, TMEM160, COMMD2, SLC35E1, GTPBP1, CCDC88C, GNA13, DYNLRB1, CDKN1B, TPP1, ESF1, PPIA, RPS27, INTS6, CYSTM1, PHYKPL, RACK1, DNAJA2, RESF1, MRPS11, SYTL2, NEDD8, PHF11, CYBC1, SRSF5, ST6GALNAC6, MTFP1, POLR3GL, NSMCE3, CALR, RAP2B, PFDN1, CGGBP1, RPL18A, MT-ND5, RALA, TAX1BP1, IDI1, DDX5, ANKRD36, MT1G, SLC38A1, TXNL1, HLA-DQB1, EDF1, JAML, POLR2G, RPL4, SPOCK2, RAD9A, IFIH1, ZRANB2, CD83, NMT2, GIMAP6, SMIM29, FOXN3, UBALD2, GSTO1, HLA-DPA1, SNF8, EID1, NDUFB9, ARF5, ATP5PO, ZAP70, RAN, COX7C, IL2RB, MRPL23, TMEM126B, ZNF75A, NFKB2, RSAD2, SCAF11, RPS28, CREBRF, MRPL32, RAD23A, COX20, DUSP5, LMNA, NFATC3, EEF1D, MEAF6, ATP5PD, CD3D, MATK, COPA, NR3C1, S100A6, MIDN, GON4L, F8A1, DPF2, MBP, HMGN1, CMC1, NDUFS2, ENSA, PTPRA, PPM1G, SPTY2D1, VDAC3, NCBP2, DYNLL1, GRPEL1, TSTD1, TMEM258, RBM25, DGUOK, IFRD1, RHOH, PLAAT4, ZKSCAN1, NME3, WDR82, SLC7A5, BTN3A2, SNRPB, GPCPD1, SUMO2, PMEPA1, CD164, KCTD20, CCDC59, GGPS1, FTH1, TMEM14B, IL10RA, CSNK2B, VPS51, H1-10, ZNF148, CEP350, RNF167, UBE2F, ATP5MK, SNX17, CYBA, FLOT1, CYTH4, PDCD7, GMFG, HGSNAT, COX7A2, SELENOT, FAU, PNPLA8, ATF6B, CALM1, RBM8A, HNRNPH1, GNL1, IQGAP1, TCEAL8, MORF4L2, DNAJC1, ANP32A, NCOR1, TBCA, NECAP2, SORL1, HEXIM1, TMBIM6, MPHOSPH8, PDCD4, SAMD3, GLIPR2, STT3B, MT1E, UBXN1, NONO, SEPHS2, UQCRQ, ZNF638, CD27, CNIH1, CDC42SE1, ODC1, BAZ1A, EIF5B, TSPO, RPL9, IER5, CFLAR, PPP2CA, CAMTA1, MRPL14, ZEB2, PPCS, CDC73, NDUFB10, BBLN, CD46, HMOX2, MT-ND1, NAA10, ZFAND6, BST2, HIF1A, SVIP, SNRNP200, JOSD1, WTAP, CCNL1, BCL11B, F2R, DARS1, C1D, SERTAD1, CD96, ACTN4, RPLP0, G3BP2, PRELID1, HINT2, EIF2AK2, UPP1, BUB3, NARF, SPON2, COXFA4, UBE2V2, DPY30, PARP14, NDUFB7, KDM2B, SIPA1, KLHL24, FOSL2, TPI1, ALG13, SH2D2A, PGLS, ROMO1, MYO1G, MRPL52, HSBP1, RPS20, SAP30BP, NAE1, CBLB, CHCHD2, ENC1, DCK, MTF2, METTL26, ZC3HAV1, MGAT1, ITGB1BP1, GOLGA7, ARL6IP1, EIF1, HOPX, SRSF6, NMI, CARHSP1, METTL9, PPA1, AIP, PSME1, PCMT1, CDK6, H3-3A, OASL, TAF9, PPP3CC, NFE2L2, PRELID3B, THRAP3, HLA-DRA, SNRNP27, SFPQ, EVI2B, PHLDA1, LUZP1, RPS24, EIF1B, DOCK8, OPTN, NDUFA13, PRDX5, SERINC1, PPP1R12A, GIMAP5, RELB, OST4, TTC3, CWC25, TSC22D2, TKT, BAX, RIF1, TUBA1B, RRP7A, CD48, C1orf21, ELAVL1, MAT2A, TALDO1, KRT10, ACTB, RPL38, CCNL2, EIF1AX, HMGN2, EIF3D, SPPL2A, CD6, SRSF4, GNB2, UBE2E3, RAB11A, RSRC2, RAP1B, DNPH1, ATP5F1A, PIP4K2A, CHURC1, ZFR, VIM, DNAJC2, ZCRB1, ATP5MC2, CASP8, PFDN2, ARL4A, HNRNPAB, DUT, YBX1, BBX, SPATA13, RAD21, MRPS5, NDUFA2, TNFRSF1B, KLF2, ADI1, POLR1F, PRDX6, RPS7, PRNP, SON, GLIPR1, TGFB1, UAP1, HLA-DPB1, CIAO2B, TNIP2, CBX6, MAPRE1, TIMM17B, ARHGAP4, MIDEAS, NASP, UBE2J2, RBL2, EIF4G2, ETF1, DYNC1I2, CD84, PLSCR1, PPM1K, TMEM123, ATP6V1F, RPL6, RASGRP2, RPSA, GBP1, LYSMD2, RPL31, SLC25A5, ENO1, PTPRC, TSC22D4, IRF9, PPIB, MOB4, SLA, CDC42, ZBTB43, CHCHD10, RPS18, SOD2, SMC3, SLC3A2, PSMD7, ARHGEF1, TMEM256, DEK, ACTG1, SNRPG, PDIA3, RPL18, PA2G4, MGAT4A, PHF3, KLRD1, FAM162A, HECA, PSMB3, RPL37A, TXN, REL, PRPF38B, FOSB, GTF2A2, OGFR, BDP1, TOB2, TMEM179B, METTL23, KDM7A, TZMP1, SUMO3, SLA2, ST13, NDUFS5, SNRPE, FAM53C, MLLT6, HSPE1, TAF7, NDUFC2, RTF1, PAXX, CAPZA1, BRD4, CD7, NR4A2, RPL13A, SLIRP, WAPL, SARAF, HNRNPDL, ITM2C, SAR1B, OGT, PFN1, MRPS16, PHIP, MRFAP1L1, PDCD2, LUC7L3, PABPN1, RPLP2, CSTB, ABHD14B, PTPN4, TIMM8B, TANK, KMT2E, COX8A, HECTD1, STAT1, CLIC1, RSRP1, NOL7, PURA, MICOS10, CYTIP, ST3GAL5, CD2, TMEM208, CCT8, TOB1, SEC11A, LSM7, HMGB2, C9orf78, RPL27A, UBA52, PABPC1, HSPB1, H2AZ1, TGIF1, CLTB, ATP5ME, FAM177A1, CXCR4, JMJD1C, TRA2A, BIN2, ATXN7, APLP2, CASP3, HSPA8, HLA-E, POLR2I, TMC8, C12orf57, RPL10, NDUFB5, SUPT4H1, SETD2, CLEC2D, RPA3, MRPL55, GTF3A, TMSB4X, NFU1, SRSF1, CXCR3, SDHC, NUCB2, CUTA, HNRNPA1, ARRDC3, CHCHD1, ANKRD49, TSC22D3, RPL17, KMT2C, DYNC1H1, ID2, GOLGB1, IFI44, VAMP5, RANBP2, SAT2, SAMD9L, BSDC1, SMARCA5, CARD16, ENY2, RPL22L1, NLRC5, TXNDC17, GCHFR, NFATC2IP, SSBP4, SLC20A1, BZW1, FTL, CTSC, STAU1, MAPRE2, PRXL2C, TUBB, EIF2S3, PKM, P4HB, SDHD, CDC26, IFIT3, TAF1D, HERPUD2, C19orf53, CMIP, GTF2F1, CMTM3, ARF4, TLE5, SLC2A3, CST7, ZC3H13, BTG1, IRF2BP2, RAB22A, PSMC6, RNF126, DHRS7, ELOVL5, TGOLN2, FKBP2, VMP1, TIMP1, OAS1, CEBPB, CRIP1, RPS8, AKNA, USP1, ELOF1, FNBP4, CD69, PSIP1, GZMB, CWF19L2, P2RY8, OAS2, DDX3X, LAPTM4A, RNF181, HNRNPK, SAT1, BUD31, YWHAB, METRNL, ARHGAP15, GPS2, ZNF22, ATOX1, SENP6, BANF1, PPP4C, GALNT11, PPP1R14B, ANXA1, NSRP1, LTB, SLFN5, NR1H2, HNRNPR, SH3GLB1, SLC25A3, TC2N, RHBDF2, STMN1, MZT2B, FYB1, PTPRCAP, COXFA4L3, RPL41, CDK11A, RBIS, ATP5MJ, UBE2L6, ALOX5AP, CD47, PLEKHB2, GTF3C1, ITK, YARS1, KMT2A, TAF12, PSMD4, CD37, ABCF1, PSMA3, BLOC1S2, FYTTD1, LRPAP1, BAG1, FUS, MAF, GLRX, RPS11, LGALS1, RAB4A, PBX4, MX1, NSD1, RGS1, LAG3, CDKN2D, ARID5B, RNF115, STUB1, IFITM2, PTK2B, GET3, ILK, TM2D1, BCAS2, BHLHE40, MIF, PARK7, SLC75A1, CLIC3, MYCBP2, RNASEH2C, LAPTM5, TRAPPC10, MTIF3, SLC25A39, PIN1, CARD8, ICAM3, ASF1A, TAOK3, FBXW5, KPNA2, LAMTOR2, HP1BP3, CWC15, PTS, APOL3, COX7A2L, WDR83OS, CDC37L1, MAP1LC3A, THYN1, NOP58, IFIT2, CKLF, OSER1, VASP, ZFAND5, VPS35, SZRD1, FAAP20, DNAJA1, CACYBP, FLT3LG, TRIR, EIF4A1, ADD3, GTF2H5, ZNF24, SURF4, KDELR2, NUCB1, TSPYL1, MRFAP1, ZNF292, TMX4, EXOC7, ABRACL, ACP1, NDUFB2, PLK3, TOMM22, LMAN1, PTMA, RER1, OCIAD1, BCLAF1, SNRPD2, PSMA7, PLEK, CSDE1, ARRDC2, MTLN, EIF4A3, PAFAH1B1, GCC2, NDUFS7, KCNAB2, UBE2N, MAP2K3, GPSM3, BAZ2A, MAPK1, CCDC66, NDUFA8, DDX18, PARP8, EOMES, RFTN1, DCAF7, CFDP1, WDR54, UFC1, METTL5, GLUL, SRRT, HNRNPD, BUD23, NDUFA6, ANXA2, HDDC2, NUB1, RPS6KB2, VPS13C, GLS, FBXO34, RHOF, TERF1, RPS4Y1, SNRNP70, CDC37, CD300A, GAPDH, HLA-A, BRI3, CCND3, MAP3K2, MRPS33, POLR2A, SLC25A6, RNMT, EVL, MT2A, MYL6, CD63, SKAP1, GRAP2, RNF145, VAMP2, RASSF5, USP36, DHX36, IRF3, RPL37, RPS27L, AURKAIP1, SEPTIN7, DNAJB1, CD8B, GPATCH8, MRPL18, NEMF, HSP90AA1, SELENOW, B2M, ATP5MC3, SECISBP2, RAB27A, MLLT3, SNX3, BTF3, CLEC2B, SAP18, MTRFR, MRPS10, MRPL51, ISG20L2, LAMTOR1, ANKRD11, ATP5MF, ZDHHC12, IMP3, LSM6, PSMA5, ARL6IP4, CITED2, CCDC90B, EPM2AIP1, SYNRG, ATP5IF1, MIA3, TNFRSF9, AP2M1, MED28, PDAP1, HELZ2, LAGE3, RCSD1, PARP1, SSNA1, SSBP1, HLA-B, IL32, ZNF394, OSBPL8, GPR132, SMIM7, C1orf56, NOP56, RPL36AL, AHNAK, TES, NUDT4, SMIM26, CSNK1G2, PIM1, NDUFS6, RGS10, PIGX, WBP2, TMEM147, IFITM1, CLDND1, SYTL1, RBX1, ZNHIT1, MICOS13, PFDN5, ARAP2, GHITM, CCL5, ARID5A, PSMC4, FNBP1, PSMA4, ACAP1, TMED10, TNFAIP8, DCTN6, ISG15, LAMTOR5, LIMD2, TMEM134, CD247, CASP4, FYRD1, OGA, GLUD1, IFIT1, ISCA1, CD2BP2, AKIRIN2, RPL12, CCDC167, ITGAL, IFI44L, KLHDC2, ATP5MC1, SDF2L1, UBE2J1, GSPT1, BCL9L, TCEA1, GNAI2, GLO1, MAGED2, ANP32B, NAP1L4, CCT6A, TIPARP, DOK2, CNPY2, CMPK2, DNTTIP2, TUBB4B, RAC2, TPRG1, UGP2, UBE2I, LPXN, PLAAT3, SOCS1, TARDBP, HAX1, STAG2, ARHGAP25, TLE4, EPC1, ATP5F1D, TRIM38, GPR65, THOC2, LAMP1, STMN3, MDH2, PITPNC1, TSPYL2, ZC3H12A, HBP1, C16orf54, REX1BD, THOC7, FOXP1, RBM6, CCNDBP1, APH1A, NMRK1, SPAG7, NEU1, CBX7, SRSF3, MRPL20, FXYD5, PHF1, RAB5IF, RPS26, SNX6, BAZ1B, BRD7, JUNB, UBB, EIF3L, DAD1, STOM, GIMAP2, NUCKS1, LYRM2, POMP, HNRNPA0, EPS15, BCL2A1, JMJD6, SRSF2, PPP2R5A, SRGN, CNBP, ARHGEF3, SLC30A7, NUDCD2, CALM3, PET100, RPS21, RPL15, PSMB1, IL27RA, SPTAN1, PIK3R1, TOP1, CCDC107, RPS4X, CNOT1, BRD10, NAA38, SHISA5, CSNK1D, SERF2, XCL2, IFNG, MACF1, EIF3J, PRKAR2A, APRT, PLEKHA2, ORAI1, AGO2, ZBTB20, SBDS, PDE3B, CSGALNACT2, DSTN, NDUFAF3, PPP1R16B, SPTBN1, COX6C, OCIAD2, RUNX3, PHF20L1, VPS4B, SELENOM, ITM2B, ELL2, LNPEP, CDV3, TUT4, PRR7, BTG2, USP16, MGST3, RPL3, MT-CO1, RPS19, UPF3A, PRPF40A, KPNB1, PSMC5, EPB41, MRPS26, LDHB, PTMS, SFXN1, CHMP1B, RBCK1, CTR9, RIPOR2, COX16, CD55, MPLKIP, RBBP4, TRIM22, RPL10A, ANKRD12, S1PR5, FBL, PAIP2, CD8A, SIGIRR, RAP1A, CFL1, RNF168, CHTOP, KIF2A, CD3E, IER2, TGFBR3, PDCD5, CAPZB, SRSF7, UBXN4, CORO7, RASAL3, RBM39, RTRAF, SC5D, STX11, GABARAPL2, COX5B, RBM3, PARP9, GTF2B, PPP1R15A, RHEB, SPAG9, ATP5PF, LRRFIP1, IFNGR1, CLNS1A, CTSW, SREK1IP1, CTDSP1, SCP2, CD59, MRPL34, NUDC, NUCLEOLIN, ADAR, SHFL, XBP1, PHF20, STAT5A, CEMIP2, AMD1, SAMSN1, YIPF4, IDH2, KRAS, FASLG, NT5C3A, CYRIB, NKG7, ANAPC16, RPL13, TENT5C, TAGLN2, XPC, GADD45B, FMNL1, FGFBP2, NKTR, MAP3K8, GABARAPL1, YWHAE, SMAP2, RPS3A, FAM204A, IK, MRPL22, NDUFB1, KLF13, PMAIP1, ATP1A1, HERPUD1, BCL7B, TMEM230, TMED2, TRAF3IP3, GGA2, MT-ND2, NSA2, CELF1, NAPA, LBH, TBCD, COTL1, CCPG1, FAM174C, ITGA4, STAT3, MFNG, CD44, TLN1, HNRNPA3, BTN3A1, SERP1, RNF139, S1PR4, USP34, TLK1, PSMD2, CDKN1A, GZMM, ITGAE, KLF6, UQCRB, NDUFA1, EAPP, ABHD17A, YAF2, SLC4A7, MIEN1, PNRC1, STMP1, FBXL15, POLR1D, UPF2, EFHD2, EBP, GSTP1, TRAPPC4, ITGB7, MYL12A, MRPL41, DNAJC5, RRBP1, TRAPPC3, MARCHF7, SF1, COX7B, SSU72, ERGIC2, EIF3F, TMOD3, NAP1L1, CHD6, SMARCE1, S1PR1, SRSF11, PTGER4, TMBIM1, RBM5, VPS28, USF2, TMX1, SPCS1, PSMD13, RSRC1, TM2D3, PABPC4, RPL11, CPNE3, ZFP36, PTP4A2, NAMPT, EIF6, PJA2, HSPA5, NCK1, POLR2J, GPR183, RPLP1, HDAC1, ZNFX1, HLA-F, SRRM2, TNFSF9, UBE2L3, RPL28, C11orf58, TRMT112, TMEM59, JUN, USP47, SLTM, MLEC, IL16, CCSER2, PRKAR1A, LYZ, MFF, OAZ2, NFKB1, PATL2, HMGN3, SYF2, PPP1CA, MCUB, POLR2B, PRR4, MAZ, EEF2, MYLIP, IFI16, REXO2, SMIM19, ERP29, LCP2, MAP2K1, PDHB, KDM5A, NDUFC1, CAPZA2, BCAP31, CCDC28A, UBE2K, KLRG1, STAT5B, VTI1B, MAP1LC3B, APOBEC3G, CTSB, GNG5, HNRNPUL1, CHD1, AP2S1, DDIT3, YPEL3, ANXA5, FNTA, MT-ND4, XRN2, RANBP1, LSM4, PYHIN1, SERPINB9, ATRX, CCL2, FGFR1OP2, SMCHD1, HNRNPC, LMAN2, ARHGAP30, COPZ1, GLRX5, ELOC, EEF1A1, RHOC, SATB1, APMAP, PYURF, SQSTM1, MRPS34, ATXN1, GSTK1, GPR155, INSIG1, CD52, TPGS1, MRPS21, SIAH2, PRMT2, CCL3, EIF4A2, RARA, GIMAP4, HCST, AUTS2, TMA7, CNN2, NOP10, TYROBP, SPCS2, ANXA7, CLK1, BIRC2, SRM, CREBZF, DDX24, NFKBIA, MITD1, MRPL57, STK10, RAB5A, KRTCAP2, RNF149, JTB, PTGES3, ELOB, C12orf75, ZNF207, PRF1, TBL1XR1, RAB29, CAMK4, G3BP1, TRAPPC1, KPNA1, SRI, PSMC3, DGKZ, SYTL3, BATF, LITAF, SH3KBP1, ANKRD44, SOD1, CEP57, SUN2, METAP2, FKBP8, SP140, DDX21, GCLM, DUSP1, GBP2, GATA3, SLC25A26, GADD45A, ECH1, EIF4E, PFDN4, HIGD2A, MYADM, ODF2L, CDC40, DDX17, RPL35A, FAM53B, PRP4K, SPN, NELFE, UBL5, MED4, PRMT9, SRSF9, NRDC, GPR171, EEF1B2, GNL3, VMA22, TINF2, ATP6V1E1, STK17A, ATF4, MRPL11, LY9, NDUFAB1, MESD, APOL6, KLRB1, CMSS1, ATM, ZNF267, TNFSF10, TSPAN14, RPL7, KHDC4, RORA, CIRSR, FAM133B, MRPL33, STK4, LY6E, COPS9, MYO1F, ZBP1, TPR, CCM2, SH3BGRL3, S100A4, PTPN7, LAP3, ISCU, NAA50, HSPD1, OTULIN, TBCB, CKS2, ANXA6, BRD2, YME1L1, COX14, BOD1L1, RPS5, MAPK1IP1L, AOAH, TMEM50A, TTC1, TYMP, H2AZ2, MSL3, PNISR, RASGEF1B, IFT20, TUSC2, PGRMC2, NHP2, RSF1, LRP10, SELENOK, DNAJB14, RSL1D1, NINJ1, AKR1B1, RSL24D1, DCXR, RCN2, FDPS, IL2RG, ANKLE2, GBP3, SYAP1, AP2B1, DNAJC19, ACTR3, BABAM1, UBE2S, DPH3, KLF3, SPSB3, ZFP36L1, S100A8, GTF2I, TAP1, RAP2C, ZMYM2, USP15, CXCL1, PPDPF, RPA2, ARPC3, PRDX1, SKIL, SSR2, UCP2, NANS, AAK1, TRADD, B4GALT1, HERC5, KDM6B, ATP1B3, NPC2, NXT1, GIMAP7, PTP4A1, BNIP3L, CHD3, RPS6, AP3S1, MT-CYB, DNAJC8, OAZ1, MARCKSL1, RPS29, TNFRSF14, WDR74, JPT1, DNMT1, SLC66A3, CCDC85B, SRP9, ZBTB35, YIPF5, CHMP3, PRR13, NR4A3, VCF1, FCER1G, ERLEC1, ARPC5L, SH3BGRL, GBP4, NHLRC3, CXCL3, PAK2, TSLIG1, SF3B5, RDH11, MTERF4, MT-ND4L, TRAT1, IQGAP2, RABAC1, PHF14, PSMB10, VOPP1, FYN, RASSF1, CCND2, DENR, ETS1, PPP1CC, SIVA1, ARGLU1, CXCL5, PPP1R7, WIPF1, TMC6, WASF2, PSMD11, HNRNPU, HERC6, CMTM7, VPS13A, ATP8A1, ATP6V0E1, TRABD, CDK17, N4BP2L2, CD5, ATG2A, LSM10, DNAJC21, TMEM243, SIK1, TADA3, ARLN
Column: 41467_2022_30893_MOESM8_ESM.xlsx-CD8_Memory-Gene_symbol
Caption: MAST in each of the major cell types and their subcell types (Supplementary Data **5**)  Supplementary Data 5

Paper: PMC9174272 (part 7 of 10)
